Paper: PMC12717127
Source: Rummagene, which extracts columns of genes from supplementary tables. Genes are given as human symbols even where the study used another organism, and not in the table's order.

Column: 41467_2025_67142_MOESM7_ESM.xlsx-Supplementary_Fig_5b-Supplementary_5b
Genes (5): DCX SIX3 PAX3 SOX1 DLK1
